Paper: PMC8484567
Source: Rummagene, which extracts columns of genes from supplementary tables. Genes are given as human symbols even where the study used another organism, and not in the table's order.

Column: 41598_2021_98024_MOESM1_ESM.docx-3-Genes
Caption: While Mm and Mf are closely related NHP species (Figure **S1**)  Supplementary Information
Genes (16): AAMDC, AADACL2, AADACL3, A4GNT, AADAT, AACS, AADAC, A4GALT, AAK1, PRXL2C, A1CF, A2ML1, A2M, AAAS, AAGAB, AADACL4
